Gene lists read by software from the paper's tables and supplementary files (Rummagene). Names were converted to human gene symbols, whatever the organism studied; row order is not kept.

Genes (8): IL6, CXCL10, BCL2L11, BAD, BCL2, GAPDH, PMAIP1, BBC3
Column: 41419_2024_6638_MOESM1_ESM.pdf-0-Gene

Paper: PMC11016101
